Gene lists read by software from the paper's tables and supplementary files (Rummagene). Names were converted to human gene symbols, whatever the organism studied; row order is not kept.

Genes (11): CNTFR DOC2B ERC1 IFI27 KIF1A LAMA1 LRRC4B MYO5B RPLP0 SOX11 WWC1
Column: 41467_2025_Article_61915.nxml-Table_3-Target

Paper: PMC12334593
